Gene lists read by software from the paper's tables and supplementary files (Rummagene). Names were converted to human gene symbols, whatever the organism studied; row order is not kept.

Genes (11): IL10, IL15, IL6, IRF3, IRF5, IRF7, ISG15, MX1, NFKB1, OAS1, STAT1
Column: TEMI_A_2019559_SM7135.docx-1-STAT1
Caption: Supplemental Material  Click here for additional data file

Paper: PMC8812806
